Source: Rummagene, which extracts columns of genes from supplementary tables. Genes are given as human symbols even where the study used another organism, and not in the table's order.

Genes (13): BTLA, CD2, CD226, CD27, CD28, CD6, KLRC1, KLRC2, KLRG1, KLRK1, LILRB1, NCR3, TNFRSF8
Column: koni-04-08-1021538.nxml--Receptor_on_γδ_T_cells
Caption: or transformed cells from healthy self-cells, using activating receptors and inhibitory killer Ig-like receptors (**Table 1**)  Main inhibitory and activating γδ T cell receptors and their ligandsTCRCD28CD27LFA-1CD2CD6CD30NKG2CNKG2DCD16DNAM-1NKp30NKp44NKp46PD-1ILT2KIR2DNKG2AKLRG1BTLA

Paper: PMC4570126
